Paper: PMC6400379
Gene lists read by software from the paper's tables and supplementary files (Rummagene). Names were converted to human gene symbols, whatever the organism studied; row order is not kept.

Column: pone.0213322.s001.docx-0-Gene
Caption: primer sequences and amplicon length for each of the genes can be found in **S1 Table**  Designed primer sequences and amplicon length for each focal adhesion gene.(DOCX)  Click here for additional data file
Genes (25): GAPDH CCND1 CAV1 TLN1 ITGAX ITGA6 B2M ACTN2 ACTN1 ITGA10 ITGA4 BCL2 ACTN3 PTGS2 ITGA5 ACTB ITGB3 ACTN4 ITGAV SLCO2A1 PAK6 ITGB1 AKT3 PTK2 RAF1
